Paper: PMC5871833
Source: Rummagene, which extracts columns of genes from supplementary tables. Genes are given as human symbols even where the study used another organism, and not in the table's order.

Column: 41698_2017_35_MOESM2_ESM.xlsx-phylogic_mafs-locus
Caption: Supplementary Table **2**  Supplementary Table 2
Genes (1117): UMODL1, CLDN10, NDUFV3, ANKRD29, GDAP1, CFAP20DC, ARL13B, ZNF574, EVC, NRG2, SPEF2, RPL5, NECTIN1, ALS2CL, SRRM1, RBBP4, RSPH9, KIAA0408, SH2D5, PDGFRB, NCOR2, COLEC11, DYNC1I1, ICA1, AZU1, MACF1, DEFB136, RHBDF2, LTBP2, RIPOR1, RBM34, MAN2A1, AHR, TEKT3, TNRC6A, GABRG2, UFL1, POU6F2, KIAA0232, MUC17, NPY2R, CSF2RB, SOCS4, CPS1, TMX3, AP2A1, MTCH2, SLC3A2, SCN5A, OR2G2, MYOCD, AIPL1, LIPA, PRKCH, GRM6, NDUFA10, FMN2, BRAF, ELF2, DCTN2, DNAH17, MYH11, BEND4, BRIP1, SPTA1, GPNMB, TMEM132C, OLFM1, LINGO3, KRT1, SLC4A11, CDK17, MAP3K1, HOXC11, HSPB9, CCKBR, FHL5, ESPL1, SLC38A3, FAM178B, NAPRT, KY, TTLL12, TRIM37, THSD4, CD248, SPTBN5, MX2, XIRP1, PRAMEF11, AGAP1, ATAD2B, MKI67, TCP11L2, MCM8, NLRP5, NWD1, CP, CPNE4, TRPM2, SPINK5, ANK1, COPS3, FCHO2, MIPOL1, LRP2, ABCA2, RBM14-RBM4, EMID1, KIF4B, CNTN4, GPS1, CHMP1A, LPA, LCK, MCF2L, OR1N1, HOXC12, VEPH1, SGMS2, PCDHA7, EEF1A1, IMPA1, MMP13, GRIK5, NLRP7, CSMD2, CACNB1, NF1, NT5C, POLG2, ZDBF2, DNAI7, MSC, SPNS2, DNAH14, TMEM44, HOXD11, GTPBP3, PDILT, ZNF429, HSD3B2, RNF214, PIK3CD, PAPPA, TENM2, CATSPER4, ASZ1, SBF1, PALMD, FBXO41, HMCN2, MS4A4E, ZNF596, IPO8, LGR6, PARP8, ZNF90, SPEG, CCBE1, TSKU, EEF1AKMT3, TAAR1, PCSK2, KCNH6, POP1, DSE, CDH8, GPR78, CTTN, H1-4, SORCS1, FIGNL1, DSC2, MBD6, MYO1B, PPT1, KCNRG, APOB, OR52K2, SPEN, PPP1R16B, SMPD3, AOC1, PGS1, ITSN2, TMPRSS9, SLC11A1, CFAP54, DGKG, AGPS, MYD88, SERPINB3, ATP8B1, FCN1, CACNA2D4, ZMYND8, CR2, C4orf17, CADPS, NHSL3, BUB3, WNK1, HIPK3, KCNC4, CNBD2, HSPG2, TIMCC, SAMD4A, PAXIP1, PRND, MMUT, LYPD2, CABS1, KRTAP12-2, SDS, SOAT2, AP2A2, SOX5, LRFN2, CCDC158, TYW2, TENM4, TRMT44, KIF20A, GABRA5, HS2ST1, RPGRIP1L, EXOC3L4, HRNR, FUBP1, FASTKD4, PLK3, GIT2, WDTC1, DDX4, DNHD1, OR8H2, TOP2B, ERBB3, OR11A1, ENPP2, OTUD7B, CD1C, ADAMTS8, PLRG1, NDST4, TTLL5, PTPRZ1, OR1D2, KALRN, FHIP1A, ATP1A3, TNRC6B, TAF3, FREM3, NBN, HECW1, PKHD1L1, ABTB3, CYP11B2, C5orf34, BRF1, BRINP3, PIP4K2C, C7orf57, ACVR1, KIAA0930, GALNT9, TUBA1A, RGS11, PDE1C, CACNA1S, ZNF292, PALB2, NCDN, MSH6, TCEA3, LOXHD1, ACTRT2, ADGRG5, LZTR1, FSIP2, ADAM12, CLASP2, ATP11A, SLF2, H1-7, HCRT, SLC12A5, FA2H, MROH2B, LGR4, ZNF716, MMP24, MEIOC, PTPRQ, STAMBP, CHST13, ALDH18A1, UBAC1, POLE, ADAMTS13, NIPBL, METTL3, F5, GFRAL, LARP1, OVGP1, WDR82, OR2M2, ZKSCAN1, NAA35, PIEZO2, SLC5A6, DSG1, KYNU, FOXP2, C4BPA, CMTM8, NIF3L1, TRIB2, ZNF350, CHRD, SMYD3, MCM10, LINGO1, TNFRSF14, SCN3A, ABCC9, CCDC136, ADAMTS18, RIPK2, ABCC8, MBD5, NRDC, VNN1, WNT6, ZFHX4, ITGB3, SOS1, CBY2, CDX1, RPS6KA1, ACAN, EPPK1, ADGRD2, NUDT1, AMPD1, KIF17, SCN4B, FOLH1, SLC15A1, LBP, TUT1, SKIC3, MYB, PCED1A, CACNA1H, GUCY2D, SEC11C, ABCC4, TFIP11, TARS3, TBC1D15, GNAL, ARHGAP9, ELP4, ITGB2, ZNF221, PABPC3, ILDR1, TOR1AIP2, GK2, POTEE, AIG1, EMSY, PPP1R12C, SLC44A5, UTRN, COL7A1, CYP2B6, DMWD, ECRG4, RAD9B, PALLD, RAD1, RUNX1, CALHM6, TCIRG1, KSR2, SVEP1, BNC2, RARA, FLT4, TCF25, NPFFR2, KLHDC8B, ERAP2, CCDC88B, PCDHGA1, ADAMTS4, SUSD5, DIP2A, H3C4, TNC, PCMTD1, GATA3, FUS, TCF7L2, DLGAP2, SRRT, PPP3CA, POLR2M, RYR1, PODXL2, RB1, KIAA0513, PTPRF, OR6K6, CYP4V2, CNTNAP2, OR51D1, TWF1, SLC7A5, HOXA4, MYBPC1, KCNH3, IGFLR1, ANKRD30B, NBPF1, PUSL1, PDGFRA, DDX56, ZNF202, LCMT2, D2HGDH, GPR35, FAT1, CCDC141, F2RL1, ZNF112, HTATIP2, SSMEM1, TCF20, RAB11FIP1, LAMA3, PITPNM2, MEFV, OLFM2, BTBD1, ZNF286A, CLCN1, ACR, SLC4A8, NOTCH1, TAF2, CEACAM6, PSMB11, PCDHA1, OS9, LTBP1, CTSO, TUBB1, DZIP3, PCDHGB1, FBXL19, MAS1, DOCK8, KANSL1L, TTN, DHX16, DST, CMYA5, EFCAB8, GIMAP2, ARHGEF33, NEFH, HIBADH, ABCA4, ELL, PITPNM3, SVIL, EPB41L1, PODN, CSF3, SZT2, DNAH2, CKAP5, RXRG, ZNF511, NPBWR1, SPZ1, ENAM, PTPRB, SCN7A, GRIN3A, ZNF862, HCN4, LARGE1, CEP83, FBXO42, ADAMTS2, NAT10, JMJD1C, LIPI, MROH5, SC5D, SLC9A5, CLSTN2, IGSF9B, PKHD1, KIF19, MUC2, RABL2B, CAMSAP1, OR6Q1, SH3BP4, COL26A1, ADH1C, KCNH1, PTPRS, PSME1, PCDHB4, KPNA1, MYH7, TRANK1, TANGO2, SERPINB10, OR5D14, RBM23, CEP97, NT5DC4, EGR1, DRC9, MBD2, SLC6A18, DNAI3, PELP1, DEPDC5, ACYP1, CFAP46, CFAP52, BPHL, SLX4, LAMC3, FGFR3, IKBIP, CLIC5, AP2S1, MMP26, C1orf54, FLNC, TM9SF1, CD300A, NLRP12, MYH3, TRRAP, ATP10B, TOB1, GMPS, ESRRB, C21orf91, COPS6, KCNA7, ZFC3H1, ARMC7, FBH1, ERBIN, MTRR, HOXA1, EYA4, OXCT1, OR2A12, OR8H1, MUC16, SSR3, TSPYL1, TRIM58, AKAP9, CHRNB3, TRIO, CTSG, RNF123, GLI1, KANK3, MMRN1, RASGEF1C, HHLA1, WDR72, CFAP221, SCN11A, KIF2B, CD177, TJP3, TAF13, EGFR, SRPRA, NOTCH3, MAST4, CASR, NACA2, FHIP2A, INHBC, PLAAT1, VSTM2A, PTGR3, COL14A1, MELTF, HNRNPCL1, RPRD2, DEMA1, UIMC1, MROH2A, NAV3, CCDC85A, IL16, PIK3C2A, DDR1, MCCC2, IRX3, SPATA22, FCGR3A, CYP11B1, TMEM63B, ZNF518B, SCOC, ZIM2, GABBR1, ZNF142, ATP5MF-PTCD1, COL6A5, ARHGAP42, FRG1, RAB28, GALC, APPL1, SERPINE3, HTR1D, EXO5, RC3H1, AASS, ZSCAN1, ZNF569, GABRB2, TRPM6, GOLGA6L2, CTDSP2, ZNF282, SCGN, SLC4A1, ZSCAN10, DOCK2, CR1, MAP3K13, TSC1, SLC25A21, ABCC6, ACER2, PCDHA12, RASA3, COL6A6, EIF2AK4, MICAL2, EXPH5, ACTL7A, H2AX, RAB3C, TBL1XR1, TTC28, ERBB2, GRIK3, CYLD, ANKRD26, SALL2, SLC4A5, MUC5AC, GRIN2C, SV2A, VAV1, TERT, RTN4R, ALOX15, ANKRD17, PEG3, PCDHA2, BHLHA9, CDK5RAP2, ANK2, WDFY4, HHIPL2, SPDYC, GKN1, FBN2, ZNF442, MC3R, IBTK, BBS9, SEMA5A, ATR, ZMYM1, PAOX, DOCK4, SPTAN1, SUGP1, TOMM34, PGGHG, PTEN, ZNF616, NUDT4, C8orf34, COL9A2, FBXO39, PPIG, PTPRN2, PSMC4, ORC1, TMEM132D, NOL11, COL3A1, ZNF850, IGF2R, FPGT, LIG1, PPP2R3A, BDP1, MAP1B, MPZL2, TRPS1, METTL22, COG5, NLRP11, PLCD1, AKAP11, SMARCA5, GALNT17, PDE6C, SLC51A, FOXG1, PPP1R7, PROB1, C4orf50, ADGB, CTCF, GHRHR, THSD7B, CD276, ARAP3, CNTNAP1, ANKRD36C, PTGES3L-AARSD1, SPPL2C, STAG1, CARMIL3, HCAR1, TOP6BL, PCDHGC3, TTYH3, MUC12, CCNA1, AHNAK, ZFP91, PLVAP, BLTP1, KMO, GIGYF2, NPAP1, PCDHGB3, UNCX, LAMC2, ACADS, CLPS, PRDM9, MDN1, TRPC7, NEB, INO80, CHD6, TTLL3, ADGRB2, RECQL4, PLA2G6, SIRAL2, ERN1, ABCA10, COL6A3, ZNF365, FOS, ZFR, ARHGAP24, TMEM259, KCNQ2, STRADB, POMC, CDKN2C, CAPN13, RLN2, C10orf71, GBF1, PTH, TRIM61, CIC, GIPC3, CTAGE9, FAM81B, TNKS, RP1, SLC6A9, OBSL1, FGD3, CROT, GLT8D2, SCAP, ARL8B, DMRT2, OBSCN, DNAH3, TMEM215, MYBPC2, CEP20, ZNF514, GABBR2, ZBTB4, SLC25A3, PPM1E, FLG, KCNIP1, CFAP57, NAGLU, ZIM3, IGIP, AHNAK2, PHKB, SYNRG, MYH8, AKNA, RYR2, SCN9A, OTOF, MGRN1, SLC9A4, PCSK5, MYO1F, RAD52, SCGB1D2, ERCC3, SETD2, ARHGAP25, SGCZ, DMRTC2, ZNF235, EXT1, CACNA1G, PDE6A, TBC1D10A, VPS13B, TK2, MYRFL, PIK3R5, EDEM3, SCUBE2, SPATA2, ZNF208, ALPG, CDON, ACOX1, DNAH1, PRLR, IRX5, RIMBP2, DIO3, PRKAR2A, SLC4A9, PHLDB2, USP6, KRIT1, ANP32E, GORAB, FSCB, SLC26A5, OR52N5, FUT9, ZNF706, HACE1, HCN1, TSC22D4, DKK2, C19orf47, OR2F1, HECTD1, AP3B1, ZNF778, LRRC19, CREBRF, RAB21, LRPPRC, SLC24A5, IGFBP3, PKD2L2, ZNF777, CALN1, PDIA2, MEOX1, PSPH, DGCR6, CRISP2, A4GNT, OR4Q3, HMCN1, ASPG, SPATA20, TBX15, PPIL2, CEP76, CDH1, USP40, FOXB2, UMOD, CD209, PROS1, TP53, LRRC14, CDH4, IFI44, DAPK3, CELSR1, PCDHGA3, FANCI, CHPF2, MED13L, KIF14, CEP126, CELSR3, PCDHB10, ZNF207, SCRIB, FOCAD, LRP1B, PCDHB3, GOLGA6L6, FRS3, PATJ, OPRM1, NR2E3, NR4A3, DACT3, PGR, RIOK3, SLC7A2, CPNE1, NUDT16L1, ERRFI1, C1orf50, FLII, TSPAN15, FARP2, PALD1, NCAPG2, ZNF729, TAF1A, LMNB2, LRIG2, COG2, PLIN4, PKD1L1, MEN1, SLC23A3, AGTR1, AFAP1L1, XRN1, KRT32, MAP3K5, PCDH20, DIRAS1, CDH17, B3GALNT1, HTR1B, ACMSD, ROBO2, ZNF627, TOR2A, HIGD2B, LRIG3, RNF13, NPAT, ERO1B, SLC6A16, CNST, REEP6, NR1H2, APAF1, TPTE, KIAA1671, NR6A1, CACNA2D1, OR2K2, TECTA, ANP32A, WDR37, DPEP2, ABCC3, MAGI1, RPS19, PIEZO1, PAFAH1B3, MUC21, SLC11A2, SOFU1, OCA2, PDE6B, KCNH2, PTPN11, SLC25A19, PTPN13, CCDC60, EPG5, PNP, ZSWIM3, ANKRD44, TRIM29, BRD10, EXOC6, UBA6, NSD2, ADGRV1, MEGF6, TBC1D19, COL2A1, KLC2, PTPRM, TPM3, TGFB1I1, LCN1, COL4A4, NECAB2, SPSB3, C9orf40, CCDC18, A4GALT, PTPRO, CRYGS, USP13, ADGRG7, EFCAB5, COBLL1, SLC6A2, TYRP1, TDRD10, SH3GL3, TRIM6-TRIM34, FBXW9, DNAH9, FUT8, CYFIP2, GYPC, KIF5C, NAALADL2, USH1C, LRP1, ANAPC10, AKAP13, GPHN, USF3, ZNF483, CCSER1, RBM20, PCLO, OR2T12, RELN, HSD3B1, UBA2, ABCA7, MYO15A, BTNL8, SPDYE3, COL9A1, PPP4R1, DOP1A, ANKFN1, JAK3, PRAG1, GAS2L2, PODXL, TAOK3, ASTL, RGPD4, HERC2, ATL3, ADAMTS12, SLC17A4, ARHGAP35, TSSK3, KRTAP6-2, NBEA, SLC17A2, DRC10, OPLAH, TAGLN, AIP, HTR4, NUP42, RBM5, UBQLN4, PWP2, ZNF91, USP35, THSD7A, ZFR2, PLOD1, PRSS58, RARS1, C1QTNF6, LRRC15, POM121L12, ZW10, OR3A1, BNIPL
